Paper: PMC8764084
Gene lists read by software from the paper's tables and supplementary files (Rummagene). Names were converted to human gene symbols, whatever the organism studied; row order is not kept.

Column: 41467_2022_27996_MOESM4_ESM.xlsx-S2_3-UP_regulated_49_genes
Caption: Pan was previously reported, with the authors concluding that T. gondii relies on Pan synthesis**2**  Supplementary Data 2
Genes (44): ABCA8, ACAT2, BATF2, CDHR1, CLEC3B, COL6A5, CXCL1, CXCL2, CXCL8, CXCR4, FHAD1, GALNT9, GGTA1, GJB2, HAS1, HGF, IFI6, IFIT1, IL18R1, IL1RN, INHBB, ITIH1, LIPC, LRRC55, MMP27, MOB3B, MX1, MX2, NR4A3, OAS1, OAS2, PCOLCE2, PCSK9, PIWIL2, PTGS2, RSAD2, SCARA5, SLC1A3, SST, ST8SIA1, TMEM100, TNFRSF10A, VAT1L, ZNF423

Column: 41467_2022_27996_MOESM4_ESM.xlsx-S2_3-DOWN_regulated_43_genes
Caption: Pan was previously reported, with the authors concluding that T. gondii relies on Pan synthesis**2**  Supplementary Data 2
Genes (39): ACTG2, AGT, AKAP6, APOBEC3B, ATP1B2, BGN, CDC20, CDCA3, CDH3, CDH4, CENPF, COL11A1, COMP, CRLF1, DEPP1, DLGAP5, ELN, ESM1, GLI1, HLA-DRB1, HR, ID1, ID3, IQGAP3, KIF20A, NEK2, NPAS1, PLK1, PMEL, PSG1, PSG2, PSG5, PSG9, RNF182, SEZ6L2, SPOCD1, STARD8, TAGLN, TGFA
